Gene lists read by software from the paper's tables and supplementary files (Rummagene). Names were converted to human gene symbols, whatever the organism studied; row order is not kept.

Genes (5): FAM110B, KCND3, UBE2U, LTBP1, CRACD
Column: v1.xml-Table_3-Closest_gene_s; v1.xml-Table_4-Closest_gene_s

Paper: PMC3459269
